Paper: PMC12328594
Source: Rummagene, which extracts columns of genes from supplementary tables. Genes are given as human symbols even where the study used another organism, and not in the table's order.

Column: 41467_2025_61681_MOESM5_ESM.xlsx-grn_reciprocal_alignment-human_gene
Genes (40): POU4F2, PAX2, MEIS1, MITF, OTX2, SIX3, NRL, HES1, HES5, DLL3, ATOH7, NF1, ASCL1, DLL4, NR2E3, EYA2, CRX, ISL1, HMX1, RAX, LHX2, PTF1A, PAX6, NEUROD4, EBF3, VSX1, VAX1, VSX2, FOXN4, SOX9, SOX8, PROX1, NOTCH1, NODAL, MAB21L2, NEUROD1, RHO, VAX2, SIX6, SOX2

Column: 41467_2025_61681_MOESM5_ESM.xlsx-grn_reciprocal_alignment-human_symbol
Genes (39): NEUROD1, CRX, SIX3, VAX2, FOXN4, PAX2, HES1, SIX6, NF1, NRL, SOX2, ASCL1, DLL4, ISL1, HES5, HMX1, RHO, NR2E3, OTX2, NEUROD4, PROX1, EBF3, VSX1, EYA2, MEIS1, DLL1, MAB21L2, SOX9, PTF1A, MITF, DLL3, VSX2, SOX8, NODAL, PAX6, NOTCH1, LHX2, ATOH7, VAX1
